Paper: PMC12023635
Gene lists read by software from the paper's tables and supplementary files (Rummagene). Names were converted to human gene symbols, whatever the organism studied; row order is not kept.

Column: 12864_2025_11563_MOESM13_ESM.xlsx-Sheet1-Unnamed_1
Genes (18): ATP2C2 CDH18 DPF3 EEIG2 ESM1 FNDC3A FNDC7 FSAF1 GALNT2 GNPAT GZMA HENMT1 KIF1B MEAK7 PRPF38B SLC25A24 TRIM67 WFDC1

Column: 12864_2025_11563_MOESM15_ESM.xlsx-Sheet1-Unnamed_1
Genes (159): AASDHPPT ABHD13 ABLIM1 ABLIM2 ACAD9 ACOX3 ADRA2C AFAP1 AKIP1 AKR1B1 AMER3 AMMECR1L ANKRD55 ARMC8 ATG16L1 ATP6V1E1 BCL2L13 BID BRAF BRSK1 C8orf88 CADM2 CADPS2 CECR2 CFAP92 CHL1 CLCC1 COQ7 CPB2 CPED1 CPZ CTNNA2 DBR1 DCLK2 DENND2B DGKD DIMT1 DLX6 DOK7 DPF3 DSCAM DUSP7 EEIG2 EFHD1 EPHA6 ESD ESM1 FAM3C FNDC3A FNDC7 FSAF1 GALNT2 GIGYF2 GJA1 GNAL GNPAT GPR17 GPR78 GPSM2 GRIA4 GRPEL1 GZMA HDAC10 HENMT1 HGFAC HMX1 HS6ST1 HSF5 HTRA3 INPP5D IPO11 ITGB8 ITPRIPL2 IWS1 KBTBD3 KCNA4 KCNJ13 KCTD8 KDM7A KIAA0232 KIF1B KIF2A KIF5C KLHL4 LCP1 LIG4 LIMS2 LRCH1 LRPAP1 MAGI2 MAN2B2 MAP3K1 MAP3K21 MAPK11 MAPK12 METAP2 MICAL3 MMP16 MRPS33 MSANTD4 MSL2 MTPN MYH10 MYO7B NDUFB2 NECAB1 NEU2 NGEF NT5DC3 NTN4 OTUD6A PCCB PEX26 PIP4P2 POLR2D PPP2R2C PPP2R3A PPP4R1 PROC PRPF38B PTPRZ1 PXYLP1 RAB3C RNF43 RUBCNL RUNX1 SAG SAP130 SELENOO SEPTIN9 SFT2D3 SH3TC1 SLC25A24 SLC25A36 SLC37A3 SNORC SORCS2 STAB2 STAG1 STXBP3 TADA2B TBC1D14 TMC5 TMC7 TMEM178B TNFSF13B TRAPPC8 TRIM24 TRIM67 TRMT44 TUBGCP6 UGGT1 USP18 USP44 WDR33 WNT16 YAP1 ZC3H13 ZSWIM6

Column: 12864_2025_11563_MOESM17_ESM.xlsx-Sheet1-Unnamed_1
Genes (105): ABCG4 ADAMTS3 ADH1C ADH6 AFP ALB ANKRD17 APOA1 APOA4 APOA5 APOC3 ATP5MG BACE1 BUD13 C1QTNF5 C4orf54 C5orf34 C6 C7 CADM1 CAMSAP2 CBL CCDC152 CEP164 CLCC1 COX18 DAB2 DAPP1 DCK DDX59 DNAJB14 DSCAML1 EEIG2 EGFLAM EMCN EPHA5 FBXO4 FNDC7 FYB1 GC GDNF GHR GPSM2 GRSF1 H2AZ1 HENMT1 HINFP HMGCS1 HTR3A JCHAIN KIF14 KMT2A LAMTOR3 LIFR MAGI2 MCAM METAP1 MFRP MOB1B MTTP NAAA NHERF4 NIM1K NLRX1 NPFFR2 NR5A2 OSMR OXCT1 PAFAH1B2 PAIP1 PCSK7 PLCXD3 POU2AF1 PRKAA1 PRPF38B PTGER4 RAP1GDS1 RASSF6 RBM7 REXO2 RICTOR RNF214 RNF26 RPL37 RUFY3 SDAD1 SIDT2 SIK3 SLC4A4 STXBP3 TAGLN TMEM267 TRMT10A TSPAN5 TTC33 TTC36 UBE4A USP2 USP28 UTP3 WDR47 WDR70 ZBTB32 ZBTB35 ZPR1

Column: 12864_2025_11563_MOESM19_ESM.xlsx-Sheet1-Unnamed_1
Genes (491): AASS ABLIM2 ACAA2 ACKR2 ACOX3 ADCYAP1R1 ADD1 ADPRM ADRA2C AFAP1 AGGF1 AHCY ALS2CL AMZ1 AP3B1 APOOL APTX AQP3 ARF1 ARHGAP18 ARID3C ARL15 ARSB ASCL1 ASIP ASPNAT ATOSB ATP8B4 B4GALT1 BMPR1B BRAT1 BRWD3 C5orf34 C6 C6orf58 C7 C8orf88 CADPS2 CALHM4 CALHM5 CALHM6 CARD11 CASP6 CBFA2T2 CBX3 CCDC126 CCDC152 CCL19 CCL21 CD180 CD36 CD72 CDX2 CELF4 CENPW CEP250 CEP78 CFAP99 CFI CHLSN CHM CHMP4B CHPT1 CHST12 CIBAR1 CLEC5A CLTC CLVS2 CNTFR CORO2A CPED1 CPLANE1 CPLX4 CPNE1 CPZ CRHBP CRK CRYBA1 CTAGE1 CTIF CTSB CYCS CYP2W1 DAB2 DACH2 DCAF12L2 DCBLD1 DCTN3 DEFB4A DHRS13 DHRS7C DHX40 DISC1 DNAH9 DNAI1 DNAJA1 DNAJB5 DOK7 DPH1 DRAM1 DSE DYM DYNLRB1 E2F1 ECHDC1 EFHC1 EGF EGFLAM EIF2S2 EIF3B EIF6 ELAC2 ELFN1 ELOVL6 ELP1 ENHO ERGIC3 F2RL1 F2RL2 FABP7 FAM114A1 FAM162B FAM184A FAM193A FAM20C FAM219A FAM221A FAM3C FANCG FBXO4 FDFT1 FEZF1 FGF10 FLT1 FLT3 FOXB2 FOXL3 FST FYB1 FYN GALT GAR1 GAS7 GATA4 GBA2 GCNT1 GDF5 GDNF GDPD1 GHR GIT1 GJC2 GLP2R GNA12 GNA14 GNAI1 GNAQ GNAT3 GNPTAB GOPC GPC3 GPC4 GPER1 GPNMB GPR146 GPR78 GPRC6A GRIFIN GRK4 GRM8 GRP GRPEL1 GSDME GSX1 GTF3A GUK1 HAUS3 HCN1 HDDC2 HDX HEY2 HGF HGFAC HHATL HIC1 HIGD1C HINT1 HINT3 HMGCS1 HMGN5 HMX1 HNRNPA2B1 HOXA1 HOXA2 HOXA3 HOXA4 HOXA5 HOXA6 HS6ST2 HTRA3 HTT HUNK IBA57 IFNW1 IGF1 IGF2BP3 IL11RA IL17A IL17F IL17REL ING3 INPP5K INTS1 IQGAP2 ISL1 ITCH ITGA1 ITGA2 JMJD4 KCTD7 KIAA0232 KIAA0408 KIAA1328 KIF24 KLB KLF3 KLHL4 KLHL40 KLHL5 KPNA5 LAMA2 LAMA4 LFNG LHFPL2 LIAS LIFR LINGO2 LIPG LMAN1L LNX2 LRIT3 LRPAP1 LRRC75A MAD1L1 MAFK MAGI2 MALSU1 MAN1A1 MAP10 MAP1LC3A MAP2K4 MAP3K21 MAST4 MBNL3 MCM3 MCM9 MCUB MED13 MICALL2 MLC1 MMP24 MOCS2 MOV10L1 MRM2 MRPS30 MSANTD1 MSMP MTCL3 MTIF3 MXD4 MYBPC1 MYL3 MYO1C MYOCD MYORG NCBP3 NCOA7 NDUFS4 NECAB1 NECAB3 NEIL2 NFS1 NIM1K NKAIN2 NKTR NNT NOL6 NOP14 NPR2 NPVF NPY NT5DC1 NTPCR NUDT1 NUDT2 NUFIP2 NUP155 NUP37 NUP42 NUS1 OBSCN OSBPL3 OSMR OTP OTUD6A OVCA2 OXCT1 PAH PAIP1 PALS2 PAN3 PANX2 PAQR8 PARP12 PARPBP PCLO PCNX2 PDE4D PDE8B PDGFA PDLIM5 PELO PHF12 PHF24 PHTF2 PIGO PIP4P2 PIPOX PITPNA PKHD1 PKIB PLA2G12A PLCXD3 PLXNB2 PMCH POF1B POLN POU3F4 PRKAA1 PRKAR1B PRPF8 PRR11 PSAT1 PTGER4 PTPRK PTPRZ1 PTRH2 PXMP4 RAB3C RABGEF1 RALY RAX RBM12 RBM12B RBM23 REV3L RFC1 RFX6 RGP1 RGS12 RICTOR RILP RNF146 RNF217 RNF4 RNFT1 ROMO1 ROS1 RPA1 RPL17 RPL37 RPL9 RPP25L RPS6KA6 RPS6KB1 RRH RSBN1L RSPO3 RTN4RL1 RUNX1T1 RUSC2 RWDD1 S100Z SCAMP1 SCARF1 SCO1 SDK1 SEC11C SEC22C SEMA3C SERPINF1 SERPINF2 SEZ6 SH3BGRL SH3BP2 SH3TC1 SHISA6 SIGMAR1 SIPA1L2 SKAP2 SLC1A3 SLC26A7 SLC35F1 SLC43A2 SMAD2 SMAD7 SMIM14 SMPDL3A SMU1 SMYD4 SNAP47 SNRPB2 SNTA1 SNX10 SNX8 SORCS2 SPIC SPMIP4 SPMIP6 STK31 STOML2 TADA2B TAF1C TAOK1 TBC1D14 TBC1D2 TBCA TBXAS1 TESK1 THEMIS TLCD2 TMEM184A TMEM220 TMEM244 TMEM248 TMEM267 TMEM60 TMEM64 TMEM8B TNIP2 TOX2 TPD52L1 TPGS2 TRA2A TRABD TRAF3IP2 TRAPPC3L TRDN TRIQK TRMT11 TRMT44 TSPAN12 TTC33 TTYH3 TUBD1 TUBE1 UBAP1 UBAP2 UBE2K UBE2R2 UGDH UNC13B UNC5C UNCX UQCC1 VCP VGLL2 VIPR1 VMP1 VPS13A WASHC3 WDR19 WDR41 WDR70 WDR81 WNT16 WNT3A WNT9A YPEL2 YWHAE ZBTB35 ZBTB47 ZBTB7C ZFAND2A ZFPM2 ZFYVE28 ZNF302 ZNF341 ZNF711 ZNF800 ZUP1

Column: 12864_2025_11563_MOESM20_ESM.xlsx-Sheet1-Unnamed_1
Genes (31): ABLIM2 ACOX3 ADRA2C AFAP1 C8orf88 CADPS2 CPED1 CPZ DOK7 FAM3C GPR78 GRPEL1 HGFAC HMX1 HTRA3 KIAA0232 KLHL4 LRPAP1 MAGI2 MAP3K21 NECAB1 OTUD6A PIP4P2 PTPRZ1 RAB3C SH3TC1 SORCS2 TADA2B TBC1D14 TRMT44 WNT16
